Paper: PMC8590514
Gene lists read by software from the paper's tables and supplementary files (Rummagene). Names were converted to human gene symbols, whatever the organism studied; row order is not kept.

Column: dddt-15-4585.nxml--Max_Probability_Target
Caption: simulations, the docking results of SYKFT active molecule and core target protein were obtained (**Table 2**)  Results of Molecular DockingSTAT3TNFRELAIL2MAPK1AKT1IL6TP53MYCJUNFOSMAPK8MAPK14
Genes (12): AKR1B1, CYP19A1, CYP1B1, FABP4, HMGCR, IL2, NOX4, PTGS1, RBP4, STAT3, TRPA1, XDH

Column: dddt-15-4585.nxml--Min_Probability_Target
Caption: simulations, the docking results of SYKFT active molecule and core target protein were obtained (**Table 2**)  Results of Molecular DockingSTAT3TNFRELAIL2MAPK1AKT1IL6TP53MYCJUNFOSMAPK8MAPK14
Genes (16): ABCG2, ACHE, ADORA1, APP, AVPR2, CA9, CHRM3, CYP1B1, CYP51A1, IGF1R, LGALS8, PARP1, PDE10A, RARA, RORA, SCD

Column: dddt-15-4585.nxml--Target
Caption: simulations, the docking results of SYKFT active molecule and core target protein were obtained (**Table 2**)  Results of Molecular DockingSTAT3TNFRELAIL2MAPK1AKT1IL6TP53MYCJUNFOSMAPK8MAPK14
Genes (13): AKT1, FOS, IL2, IL6, JUN, MAPK1, MAPK14, MAPK8, MYC, RELA, STAT3, TNF, TP53
